Paper: PMC3040592
Source: Rummagene, which extracts columns of genes from supplementary tables. Genes are given as human symbols even where the study used another organism, and not in the table's order.

Column: 1128-2460-29-343.nxml--Gene
Caption: core disease. The responsible genes, the disease pathogenesis and the therapeutical options are described (**Table 1**)  Overview of hereditary muscle channelopathiesCHATCOLQCHRNA-ERAPSNMUSKSCN4ADOK7CLCN1CACNA1SKCNJ18KCNJ2RYR1
Genes (11): CACNA1S, CHAT, CLCN1, COLQ, DOK7, KCNJ18, KCNJ2, MUSK, RAPSN, RYR1, SCN4A
